Paper: PMC13684317
Source: Rummagene, which extracts columns of genes from supplementary tables. Genes are given as human symbols even where the study used another organism, and not in the table's order.

Column: ACEL-25-e70758-s008.docx-1-Antigen
Genes (11): BMP2, CD63, CD9, FIS1, GAPDH, MFF, RHOT1, RHOT2, RUNX2, SPP1, TCEAL1
